Paper: PMC9925369
Source: Rummagene, which extracts columns of genes from supplementary tables. Genes are given as human symbols even where the study used another organism, and not in the table's order.

Column: 41467_2023_36445_MOESM4_ESM.xlsx-Supp_data_4-Supplementary_data_3_qPCR_primers
Caption: The sequences of the siRNAs used in this study are listed in Supplementary Data **1**  Supplementary Data 1-4
Genes (7): APOBEC3A APOBEC3B APOBEC3C APOBEC3D APOBEC3F APOBEC3G APOBEC3H
